Gene lists read by software from the paper's tables and supplementary files (Rummagene). Names were converted to human gene symbols, whatever the organism studied; row order is not kept.

Genes (38): TRAPPC9, EDA2R, AMIGO3, PIK3R2, NAP1L5, MAPT, TECTA, AGAP1, ARL4C, GADD45B, IL6, COL11A2, IRF7, CYP21A2, SLC29A4, TAP2, BTG2, TBC1D22A, MID1, CLIP2, MAD1L1, KDM4B, SEMA6B, LAMB1, C4B, ANKS1B, CILP, CUX1, HSPA1L, C4A, TRPM4, CDK18, RASGRP3, THSD4, GRHL3, WWOX, TMED7-TICAM2, SASH1
Column: 13045_2023_1441_MOESM1_ESM.docx-0-Gene_ID
Caption: treatment effectively inhibited the growth of KSHV + tumor cell lines (CC50 only ~ 0.**1**)  Additional file 1. Supplementary methods, tables and figures

Paper: PMC10161613
